Gene lists read by software from the paper's tables and supplementary files (Rummagene). Names were converted to human gene symbols, whatever the organism studied; row order is not kept.

Genes (35): ATRIP, AXIN1, BLM, DMBT1, ERCC2, ERCC5, ERCC6, EXO1, FANCA, FANCD2, FANCG, FH, HOXB13, LIG3, MCPH1, MDC1, MLH3, MMP8, MSH3, NBN, NHEJ1, PIK3CG, PMS1, PMS2, RAD1, RAD50, RECQL5, RET, SBDS, SETX, SLX4, SMARCA4, TLR2, TLR4, XRCC1
Column: cancers-15-00201.nxml--Variant
Caption: While PV carriers in NBN and RAD50 were observed also in previous HCC studies (**Table 4**)  Comparison of germline panel studies in HCC patients. The table describes only genes that were analyzed in at least two cohorts and where a carrier of heterozygous PV was found. Established high-to-moderate cancer predisposition genes are highlighted in bold lettersHCC patients analyzed (N)Genes analyzed (N)APCATMBARD1BLMBRCA1BRCA2BRIP1CDKN2ACHEK2FANCAFANCD2FANCGFANCMFHHOXB13MITFMLH3MSH2MSH3MSH6MUTYHNBNNF1NTHL1PALB2PMS2RAD50RAD51DRETSLX4SMARCA4TMEM127TP53Established PV carriers in CPG *All carriers (referred in the study; N)

Paper: PMC9818325
